Paper: PMC8531282
Source: Rummagene, which extracts columns of genes from supplementary tables. Genes are given as human symbols even where the study used another organism, and not in the table's order.

Column: 41598_2021_Article_176.nxml--Sample
Caption: The RNA-Seq data from 8 cDNA libraries obtained 683,535,340 raw reads and 676,**2**  The results of mapped readsPMM1PMM2PMM3PMM4SART1SART2SART3SART4
Genes (5): DSE, PMM1, PMM2, SART1, SART3
